Paper: PMC11022475
Gene lists read by software from the paper's tables and supplementary files (Rummagene). Names were converted to human gene symbols, whatever the organism studied; row order is not kept.

Column: 13040_2024_Article_362.nxml-Table_2-ceRNA
Genes (7): ALG3 DAB2 FANCA GALNT7 KIF11 KLF9 LEPR
